Paper: PMC12584222
Source: Rummagene, which extracts columns of genes from supplementary tables. Genes are given as human symbols even where the study used another organism, and not in the table's order.

Column: 40478_2025_2143_MOESM2_ESM.xlsx-Table34_intraBN_inh_m6-edges
Genes (74): BRINP1 CAPZB SAMD4A GRAMD1B KIF1B MTA3 TNRC6C MAP3K9 INPP5A RBM5 ZW10 ATP9A FYN ATP11A ZFY ZNF532 HDAC4 SNX29 DGKD SPTB TRIT1 PGM1 DGKG GAB2 TP53BP1 SFSWAP ADD2 TBC1D1 TRPC5 RCOR1 BMAL2 FOXN3 POLR3B CBFA2T2 GTF3C1 TBC1D22B WWC3 GCN1 UIMC1 PHF21B THRAP3 CACNA2D2 PUS7 ARHGAP44 RFX2 MAP3K14 EIPR1 FARP2 PLPP1 TIGAR RBFOX1 DIP2B ANKS1A FGFR1 FSTL4 DOCK3 NCBP3 MOK KATNIP PPP2R2C SEL1L3 SMG6 TRAM2 ANK1 INPP4A CYTH3 PREP SLC45A4 NOP58 USP28 CREBBP RAB11FIP3 BAZ1B RPS6KA2

Column: 40478_2025_2143_MOESM2_ESM.xlsx-Table34_intraBN_inh_m6-Unnamed_1
Genes (98): FSTL4 RBFOX1 TP53BP1 AGPAT4 DOCK3 MAST2 SFSWAP ZFAT WWC3 RCOR1 POLR3B PHF20 FAM168A THRAP3 TRIO CREBBP NOP58 ZW10 KATNIP ST6GAL1 USP28 PGM1 MTA3 TIGAR ATP9A RAB11FIP3 RFX2 PHF21B PPP2R2C SAMD4A CARMIL1 GAB2 RABEP1 ARHGAP44 TNRC6C GNAO1 GRAMD1B FGFR1 KIF1B FARP2 DIP2B FYN PPP1R13B MAP3K9 SPTB SNX1 GCN1 SLC45A4 SMG6 NCBP3 RANBP3 CAPZB RAI14 PHLPP1 CACNA2D2 EIPR1 SNX29 TRPC5 MOK CDC14B ANKS1A HDAC4 BMAL2 TRIT1 CBFA2T2 NEXMIF ADD2 INPP5A RNF216 RBM5 NCK2 ZNF532 HS3ST1 JARID2 ZFY DGKG TBC1D1 ANK1 INPP4A DZANK1 FOXN3 PREP UIMC1 DLGAP4 PUS7 MAP3K14 TRAM2 BRINP1 RPS6KA2 CYTH3 PLPP1 MTMR1 DGKD TBC1D22B BAZ1B GTF3C1 PHACTR3 MAMLD1

Column: 40478_2025_2143_MOESM2_ESM.xlsx-Table34_intraBN_inh_m6-nodes; 40478_2025_2143_MOESM2_ESM.xlsx-Table34_intraBN_inh_m6-Unnamed_5
Genes (100): CAPZB PHACTR3 NEXMIF CYTH3 MTMR1 GRAMD1B SLC45A4 INPP4A CDC14B RNF216 SFSWAP ATP11A RBM5 DZANK1 PGM1 HS3ST1 CBFA2T2 TRPC5 ZFAT GCN1 NOP58 ZW10 PHLPP1 RBFOX1 DOCK3 NCBP3 JARID2 SAMD4A SPTB PREP TIGAR MAP3K9 ST6GAL1 RANBP3 BMAL2 TRIT1 NCK2 KATNIP ARHGAP44 TP53BP1 BRINP1 FARP2 MAP3K14 UIMC1 MAST2 PHF21B RABEP1 DGKD FOXN3 ANKS1A TRIO USP28 ATP9A BAZ1B DGKG ZFY TRAM2 ZNF532 FAM168A RPS6KA2 POLR3B GTF3C1 WWC3 MTA3 PUS7 DIP2B PPP2R2C FGFR1 CACNA2D2 GNAO1 ADD2 PHF20 DLGAP4 INPP5A MOK GAB2 PLPP1 FSTL4 CARMIL1 KIF1B EIPR1 FYN SMG6 MAMLD1 THRAP3 RCOR1 PPP1R13B SEL1L3 AGPAT4 TBC1D1 TBC1D22B CREBBP ANK1 RAB11FIP3 SNX29 RAI14 HDAC4 SNX1 TNRC6C RFX2

Column: 40478_2025_2143_MOESM2_ESM.xlsx-Table35_intraBN_mic_m46-edges
Genes (32): EYA2 STX3 TANC2 ZNF577 TNFRSF14 CEACAM1 FOXP1 TESK2 ATG16L2 RASGRP3 GPNMB IQGAP2 P2RX1 PECAM1 EVA1C PXDC1 TWSG1 FBXO48 SAMD4A ESR1 TMCO6 ABCC3 P2RY8 LTBP2 DNAAF9 SH3PXD2A NFE2L3 GLYATL1 ACOT11 SLC15A3 CD74 SMCR8

Column: 40478_2025_2143_MOESM2_ESM.xlsx-Table35_intraBN_mic_m46-Unnamed_1; 40478_2025_2143_MOESM2_ESM.xlsx-Table35_intraBN_mic_m46-nodes; 40478_2025_2143_MOESM2_ESM.xlsx-Table35_intraBN_mic_m46-Unnamed_5
Genes (50): ATG16L2 TMCO6 LTBP2 UBE3B TXK ESR1 TESK2 CD74 IQGAP2 FRAT2 EVA1C ABCC3 FBXO48 NFE2L3 SH3PXD2A RNASEL PDE3A GPNMB RASGRP3 GLYATL1 P2RY8 FRRS1 ZNF577 P2RX1 TWSG1 SLFN5 DORIP1 CYP27A1 SLC15A3 PXDC1 NPHP4 TANC2 STX3 MDFIC TNFRSF14 PECAM1 ACOT11 WWC3 DNAAF9 DOCK1 FOXP1 SMCR8 HS1BP3 MROH7 GM2A SAMD4A CEACAM1 PMFBP1 SLC35E4 EYA2

Column: 40478_2025_2143_MOESM2_ESM.xlsx-Table36_intraBN_ast_m19-edges
Genes (41): NUP50 RAB36 MCM5 TM7SF3 CCN5 CD9 ORC6 PRKCH ABCC8 DYRK4 ZNF85 RAB34 TOX4 TARBP1 CD38 AP3B2 SEZ6 CIRBP KHNYN AGA FHIP1B ARSD ANKRD13A TAF11 SP140 ZDHHC6 TMEM98 MTHFSD MCM6 SRP54 MACROH2A2 RRN3 ALG6 AP4S1 IQCH EIF2AK1 AK2 MYOM2 TRAF5 CPS1 REXO5

Column: 40478_2025_2143_MOESM2_ESM.xlsx-Table36_intraBN_ast_m19-Unnamed_1
Genes (73): AP3B2 UPP2 KHNYN CD9 GSTO2 ZNF200 AP4S1 TAF11 CIRBP ANO2 KIF22 MYOM2 PRKCH TMEM98 PIGB COX15 CEP41 GP6 MACROH2A2 C5 TARBP1 VRK2 MCM5 SART3 PPEF1 SLC24A1 CCNJ ZNF85 ANKRD13A ALG6 ERICH1 TOX4 SP140 FMO4 SEL1L2 SRPX2 PRR11 UPRT RNF125 SEPSECS IQCH PIK3IP1 ZMYND12 POLR1F FHIP1B EIF2AK1 XYLB GEMIN8 ARSD DNM1L DCT TRAF4 TBXAS1 CWF19L1 MCM6 TM7SF3 ABCC8 C22orf31 DNAJC10 CAPG ZDHHC6 CCN5 RAB36 SRP54 MFAP3 MYLK BRAP WDR37 UNC13D TECTA TRIM14 HHAT TRAF5

Column: 40478_2025_2143_MOESM2_ESM.xlsx-Table36_intraBN_ast_m19-nodes; 40478_2025_2143_MOESM2_ESM.xlsx-Table36_intraBN_ast_m19-Unnamed_5
Genes (85): TAF11 ANKRD13A XYLB AGA TM7SF3 NUP50 POLR1F KIF22 ARSD CCN5 CWF19L1 REXO5 CAPG SRP54 TRAF4 SP140 TBXAS1 MCM6 TRIM14 TOX4 AK2 CEP41 PPEF1 HHAT RRN3 IQCH PRR11 BRAP EIF2AK1 RNF125 CCNJ FHIP1B TMEM98 ALG6 DYRK4 CPS1 MACROH2A2 AP3B2 RAB36 DCT ANO2 PIGB MCM5 CD9 TRAF5 COX15 MFAP3 GEMIN8 DNAJC10 VRK2 ABCC8 SEL1L2 UNC13D DNM1L ZMYND12 GP6 KHNYN ERICH1 CIRBP SEZ6 WDR37 PIK3IP1 ZNF85 TECTA RAB34 MYOM2 GSTO2 SART3 PRKCH MYLK UPP2 SEPSECS ZNF200 C5 FMO4 ZDHHC6 C22orf31 SLC24A1 ORC6 TARBP1 AP4S1 MTHFSD SRPX2 UPRT CD38
